Paper: PMC3563094
Gene lists read by software from the paper's tables and supplementary files (Rummagene). Names were converted to human gene symbols, whatever the organism studied; row order is not kept.

Column: v1.xml-Table_1-Symbol
Genes (17): BRCA1, CYP1B1, DPP4, DSC3, EFNA5, EMP1, EYA4, EZH1, FAP, GULP1, HACD4, HES1, IRAK3, KDM4D, KDM5D, SATB2, TET2
